Gene lists read by software from the paper's tables and supplementary files (Rummagene). Names were converted to human gene symbols, whatever the organism studied; row order is not kept.

Genes (357): ABCF2, ABCG1, ACACB, ACOX3, ADARB1, ADGRL1, ADGRV1, ADIPOR2, AFF3, AGO4, AHI1, AKT1S1, ANAPC4, ANKRD11, ANKS1A, ANO1, AP3B1, APPBP2, ARHGAP17, ARHGAP40, ARHGEF16, ARHGEF18, ARHGEF19, ARL6IP1, ASAH1, ASAP1, ASAP3, ATP2C2, AUH, AXL, B9D1, BANF1, BCAS3, BCKDK, BEX5, BLTP1, BMP5, BORCS7, BRAT1, BRF1, BTAF1, C3orf52, CA5B, CAPN9, CARMIL1, CBLC, CCDC107, CCDC178, CCDC88A, CCDC88C, CCHCR1, CCL22, CCNT2, CCT6A, CDK10, CDK8, CEP19, CEP43, CGN, CHD8, CHEK2, CLN3, CLPX, CNOT6L, COBL, COL7A1, COQ8A, CORO7, CPAMD8, CRTC2, CSNK1G1, CSPP1, CTDSPL2, CTSG, CTTN, DEDD, DENND5A, DENND6A, DGKD, DNAJC13, DOC2B, DOCK6, DOCK8, DOCK9, DPH6, DPP4, DRC3, DROSHA, DTNA, DUS1L, DYRK1A, EDEM3, EDRF1, EEF1D, EHBP1, EHMT2, EIF4A1, ELP5, ENG, ENO1, EPB41L1, EPHX1, EPN2, EPS8L1, ERI2, EVI5, EXOC2, EXOSC10, F10, F2RL3, FAM234A, FLNC, FNTA, FRMD4A, FTO, FUT8, GAK, GCDH, GCLC, GCN1, GLYR1, GRAMD4, GRIPAP1, GUK1, HAS1, HDAC5, HDHD2, HEATR5A, HELZ, HEPH, HOXC10, HPS1, HSCB, HSDL2, HSPG2, IFT54, IFT81, IGF1R, IGF2BP2, IGSF9, IL32, ITGA9, ITPR1, ITPR3, JADE3, JAG1, JMJD7-PLA2G4B, KATNIP, KDM4A, KIAA0513, KIAA0753, KIF13A, KIF1B, KIF3A, KIZ, KMT2E, LAMA2, LARP1, LARP1B, LDB2, LMO7, LPCAT2, LPCAT4, LPP, LRBA, LRRC28, LRRC45, LRRK2, LYPD6B, MAGI1, MAN2A2, MAP3K2, MAPK8IP3, MCF2L, MED12, MED14, MED6, MEF2D, MEIS2, METTL17, METTL22, MGA, MGLL, MGST2, MID2, MIPEP, MLH1, MPDZ, MRPL35, MRPL55, MS4A4A, MSH5, MSI2, MTOR, MYCBP2, MYH10, MYO9A, MYO9B, NBEAL1, NBPF3, NCAPG2, NCOA6, NCOR1, NDUFS7, NELL2, NFIA, NIN, NISCH, NMRK1, NRG2, NTRK3, P2RY10, PABPC1L, PALD1, PARM1, PARP16, PDE4DIP, PDIA3, PDZK1, PEBP1, PER3, PGK1, PGS1, PI4KA, PICK1, PIK3C2B, PLCB3, PLCG2, PLEKHA6, PLEKHG4, PMM2, POC1B, POLI, POLR2F, POM121, PON3, POT1, PPFIA3, PPIP5K2, PRKDC, PRPSAP2, PRRC2C, PSMD12, PYROXD2, R3HDM4, RABGAP1L, RAP1GAP, RAVER1, RBM19, RBM47, RBMS3, REPS1, RERE, RFX1, RHBDF1, RIPOR2, RMC1, RNF14, RNPC3, ROBO1, ROGDI, RPS24, RPS4X, RRAS2, RSRC2, SEC14L1, SEC16B, SEMA3D, SEMA3E, SEMA3F, SETD4, SGSM2, SH3BP2, SHROOM1, SIRAL2, SLC25A38, SLC36A4, SLC37A1, SLC4A3, SLTM, SMG9, SORBS2, SORCS2, SPACA9, SPAST, SPEF2, SPHK2, SPTAN1, STAB1, STK10, STK39, STUB1, SYMPK, SYNE1, SYNJ2, SYTL2, SZT2, TAF2, TANC1, TANGO2, TARS2, TBC1D5, TBCD, TCEA2, TCF4, TCOF1, TEAD1, TEP1, TESMIN, TFAP2A, TFPI, TIAM1, TJP1, TM2D3, TM7SF2, TMEM126B, TMEM131, TMEM63A, TMEM71, TNRC18, TRAPPC6B, TREX2, TRIT1, TRMT11, TRMT1L, TRPM4, TSLIG1, TSR1, TTC27, TTLL12, UBE2D1, UBN1, UBR4, UCHL3, ULK4, USP28, USP3, USP32, USP4, UTP20, UTRN, VMO1, VPS11, VPS13D, VPS8, WASHC2C, WNK2, WWC2, ZBTB48, ZC3H13, ZC3H7A, ZCCHC2, ZCCHC4, ZDHHC13, ZFAND2B, ZNF185, ZNF45
Column: srep40177-s3.xls-Eswaran_-_TNBC_vs_NBT-ABCC1
Caption: Supplementary Dataset 7

Genes (49): ABL2, ACSL1, ADAM15, AKAP9, ANKRD28, CCDC50, CD47, CDC42BPG, CLSTN1, CLTC, COL4A2, DST, ENAH, ENG, EPB41, EPS8L1, ESYT2, FLNA, FLNB, GSTP1, INPP4B, ITGA5, KIF21A, LIMA1, MARK3, MBNL2, MET, MPRIP, MYO6, MYOF, NEDD4L, PLEC, PROM2, PTK2, RASSF5, RUNX1, SEMA4A, SLK, SMARCA2, ST7, SULT1A1, TACC2, TCF12, TEAD1, TIAM1, TJP3, TPD52, TTC39A, UTRN
Column: srep40177-s3.xls-Lapuk_-_Basal_vs_Lum-Gene_Name
Caption: Supplementary Dataset 7

Paper: PMC5216415 (part 2 of 2)
